Gene lists read by software from the paper's tables and supplementary files (Rummagene). Names were converted to human gene symbols, whatever the organism studied; row order is not kept.

Genes (6): CD68, CD8A, ERBB2, GFAP, GPC2, PTPRC
Column: media-1.pdf-1-CD45

Genes (25): CD14, CD163, CD209, CD38, CD4, CD40, CD47, CD68, CD86, FOXP3, GFAP, HAVCR2, ICOS, IDO1, IL3RA, LAG3, LAMP3, MRC1, PECAM1, PROKR2, PROM1, PTPRC, SLC2A1, THBD, TMEM119
Column: media-1.pdf-7-Target

Genes (18): CD14, CD163, CD276, CD4, CD47, CD70, CSPG4, EGFR, ERBB2, FOXP3, GFAP, IL13RA2, PECAM1, PROKR2, PROM1, PTPRC, TMEM119, VSIR
Column: media-1.pdf-8-Target

Genes (48): ABITRAM, ADAMTS1, APMAP, ARHGEF17, ATRX, CD79B, CDH2, CDK2, COL6A2, CTSG, CUX1, CXCR4, DYSF, EEF1AKMT2, FAM120B, FN1, HAGH, HYAL2, KBTBD6, LAMTOR3, LCAT, MAEA, MCM2, MEF2C, MRPS34, MYG1, PDCL3, PGRMC1, POLR2K, RAB23, RAB40AL, RBBP6, RYK, S100B, SCAMP1, SCAPER, SEPHS1, SLC43A3, SOCS3, TBC1D21, TBCB, TGFB2, TM7SF3, TMEM128, TMEM44, TXNRD1, VEGFA, ZNF117
Column: media-1.pdf-9-Feature_Type_Two

Genes (37): ABITRAM, ADAMTS1, APMAP, ARHGEF17, ATRX, CUX1, DYSF, EEF1AKMT2, FAM120B, HAGH, HYAL2, KBTBD6, LAMTOR3, LCAT, MAEA, MEF2C, MRPS34, MYG1, PDCL3, PGRMC1, POLR2K, RAB23, RAB40AL, RBBP6, RYK, S100B, SCAMP1, SCAPER, SEPHS1, SLC43A3, TBC1D21, TBCB, TM7SF3, TMEM128, TMEM44, TXNRD1, ZNF117
Column: media-1.pdf-9-Features_Broad

Genes (44): ADM, ATF7, AUH, CALCOCO1, CDH4, CHST7, COX7A1, CRB2, CTC1, EDEM2, EYA2, FCHSD2, GNE, GNG7, GPR137B, GRIN2D, GTF2H1, ITGB1BP1, KIF3A, MBD4, MCM2, MON2, NEMF, NOP53, PDGFRB, PLSCR3, PPP1R15B, RBBP9, RRAGA, SIPA1L3, SNX25, SOX13, SPG11, TCTA, THOC6, TIMM23, TMBIM4, TMED3, TMOD1, VPS52, ZNF419, ZNF608, ZNF658, ZW10
Column: media-1.pdf-10-Feature_Type_Two

Genes (42): ADM, ATF7, AUH, CALCOCO1, CDH4, CHST7, COX7A1, CRB2, CTC1, EDEM2, EYA2, FCHSD2, GNE, GNG7, GPR137B, GRIN2D, GTF2H1, ITGB1BP1, KIF3A, MBD4, MON2, NEMF, NOP53, PLSCR3, PPP1R15B, RBBP9, RRAGA, SIPA1L3, SNX25, SOX13, SPG11, TCTA, THOC6, TIMM23, TMBIM4, TMED3, TMOD1, VPS52, ZNF419, ZNF608, ZNF658, ZW10
Column: media-1.pdf-10-Features_Broad

Paper: PMC11952471
